Paper: PMC3688692
Source: Rummagene, which extracts columns of genes from supplementary tables. Genes are given as human symbols even where the study used another organism, and not in the table's order.

Column: v1.xml-TABLE_1-Unnamed_0
Genes (23): CCR6, CCL3, CXCL11, CCR7, CXCL10, CD209, TLR3, CCL21, CCL25, CCL23, CCL20, FOXP3, CCR5, CCL5, CCL17, CCL18, CCR8, CXCL12, CXCR3, CCL4, CCR4, CCR9, IL10
